Paper: PMC7616827
Gene lists read by software from the paper's tables and supplementary files (Rummagene). Names were converted to human gene symbols, whatever the organism studied; row order is not kept.

Column: EMS197947-supplement-Supplementary_material.docx-0-Nearby_genes
Genes (56): GML, SWAP70, CFDP1, PLPP3, TRIM46, PRKAG2, HOXC4, NOS3, SVEP1, ARHGAP42, SLC4A10, IGF2BP2, FBN2, ARPC1A, SH2B3, DPY19L4, BICC1, CACNB2, APOC3, CACNA1C, PLCB1, NOTCH4, GLIS3, CASZ1, KCNK3, CHMP1A, VEGFA, NFATC2, PLCE1, RNASEH2C, MECOM, ZNF831, GUCY1A1, USP34, APOLD1, CACNA1D, PDILT, BCAS3, ENPEP, GOSR2, PLEKHG1, FTO, ZFPM2, APOE, RIMKLB, CDK6, ABHD17C, LSP1, FES, ARL15, ATP2B1, SARDH, CSK, COMT, WNT2B, CHLSN
